Source: Rummagene, which extracts columns of genes from supplementary tables. Genes are given as human symbols even where the study used another organism, and not in the table's order.

Genes (19): CEBPA, CREB5, EHF, ERG, HLF, IRF1, IRF2, IRF3, IRF4, IRF8, KLF14, MYBL2, PRDM14, SPI1, ZEB1, ZFX, ZNF467, ZNF519, ZNF652
Column: 41467_2022_32357_MOESM7_ESM.xlsx-Figure3D-Factor

Genes (16): ABCA1, AKAP9, ARID5B, BCL6, CD38, CKAP4, EPSTI1, GPX1, GTPBP2, IRF7, NAP1L1, NFAT5, PIEZO1, PTPRA, ROCK1, TRIO
Column: 41467_2022_32357_MOESM4_ESM.xlsx-Severe_-_Negative_DMCs-gene
Caption: 257 in the severity analysis (significant DMCs can be consulted in the Supplementary Data **1**)  Supplementary Data 1

Genes (190): ABCB10, ADAR, ADD1, ADIPOR2, AGTPBP1, AHCYL2, AIFM3, AKAP1, AKAP9, ANKLE2, AP3M2, AQP1, ARHGAP10, ARHGAP15, ARHGEF7, ASAH1, C1orf162, CABIN1, CACNA1D, CAMP, CARM1, CCDC61, CCDC80, CCDC92, CCND3, CD38, CDKL1, CDKL3, CLIP2, CNTRL, COL15A1, COL1A1, CPEB4, CRACDL, CREBBP, CRHR2, CRK, CSGALNACT1, CYB5D2, CYSTM1, DCHS1, DDX60, DENND3, DNM2, DOCK2, DOCK8, DTHD1, EEFSEC, EHD1, ELMO1, ELP2, EPSTI1, EVL, F10, FBXO28, FGD4, FMNL1, FNBP1, FNDC3A, FOXK2, FOXP1, FRMD4B, GABPB2, GATAD2A, GIPR, GPR176, GPX1, GTPBP2, HCAR1, HELZ2, HES7, ICA1, IFNGR2, IKBIP, IL12RB1, IL1RAP, IRF7, KCNIP2, KCNK9, KDM4B, KMT5A, KRI1, LFNG, LGALS12, LIMD1, LIN54, LIPA, LOXL1, LYN, MAN2A2, MCM2, MGRN1, MSH3, MTO1, NAV3, NBEAL2, NCOR1, NECTIN1, NFASC, NFKB1, NMNAT1, NUP93, P2RY2, PAAF1, PACSIN2, PALD1, PAQR5, PCBP3, PCCA, PCGF6, PDE4B, PDE4D, PDSS2, PHF20, PHF21A, PHOSPHO1, PIEZO1, PIGQ, PLBD1, PLCD1, PLCH2, PPFIBP2, PREX1, PRPF3, PRX, PTPRA, PWP2, RAB11FIP1, RASA3, RASSF4, RAVER2, RBL1, RFFL, RIGI, RNF220, ROCK1, RSAD2, RUFY4, RUNX1, SAE1, SAMD14, SCARF2, SETD1B, SFI1, SH3BP5L, SIGLEC1, SIL1, SLC16A3, SLC1A5, SLC25A13, SLC25A36, SLC25A42, SLC29A3, SLC38A10, SLC49A3, SMPD3, SNRNP200, SNRPC, SNX29, SOD3, SP110, SPC24, SPOP, SSH2, STAT5B, STK10, SULF2, SVIL, TAFA5, TBCE, TCAIM, TMED10, TMEM117, TMEM131, TMEM91, TMPRSS3, TNFSF13B, TNRC6B, UBE4B, USP12, USP34, VEGFB, VOPP1, XPO6, ZFPM1, ZHX2, ZNF280D, ZNF362, ZNF460, ZXDC
Column: 41467_2022_32357_MOESM4_ESM.xlsx-Mild_-_Negative_DMCs-gene
Caption: 257 in the severity analysis (significant DMCs can be consulted in the Supplementary Data **1**)  Supplementary Data 1

Genes (139): ABCA1, ACP5, ACP6, ADAR, AKAP9, ANO10, AQP8, ARHGAP26, ASAH1, ATAD3C, BAHCC1, BCAS3, BCL6, BORCS5, CACNA1D, CAMP, CAP1, CCDC80, CCNB1, CD38, CDCA2, CDKL1, CDYL2, CNTRL, CREBBP, CRIM1, CS, CYFIP2, CYS1, CYSTM1, DOCK8, DPH6, DTHD1, DUSP16, EHD1, EPSTI1, FAM107B, FGR, FHIT, FITM1, FMNL2, FNBP1, FOXN3, FOXP1, FRMD4B, GABPB2, GAS7, GATAD2A, GNG2, GNG7, GPR176, GPX1, GTPBP2, HCLS1, HDAC1, HIPK2, HSDL1, ICA1, IGF1R, IKBIP, IL12RB1, INPP1, INPP4A, IRF7, IVNS1ABP, LPCAT1, LRP10, LTF, LYN, LZTS2, MACF1, MAN2A2, MAP4K4, MARF1, MAST4, MBP, MEAK7, MFAP4, MPHOSPH9, NAP1L1, NCOR1, NFAT5, NFKBIZ, NSMCE2, NUP93, PAAF1, PALD1, PCCA, PCGF6, PDE4D, PHF21A, PHOSPHO1, PIEZO1, PKP4, PLBD1, PLCD1, POLR1A, PPFIBP2, PTPRA, RAB11FIP1, RAF1, RAVER2, RCSD1, RFFL, RHOH, ROCK1, RUNX1, SCLT1, SEMA3C, SERPINC1, SETD1B, SGPL1, SH3BP5L, SLC22A23, SLC25A13, SLC25A20, SLC25A36, SLC29A3, SLC38A10, SMAD9, SNRPC, STK10, STK38L, STX18, STXBP2, SULF2, SYTL3, TMEM182, TMEM39B, TMEM63A, TMEM71, TMEM91, TRAF1, TRIO, USP3, WDR59, XPO6, ZNF710, ZNF843
Column: 41467_2022_32357_MOESM4_ESM.xlsx-Severity_DMCs-gene
Caption: 257 in the severity analysis (significant DMCs can be consulted in the Supplementary Data **1**)  Supplementary Data 1

Paper: PMC9357033
